Source: Rummagene, which extracts columns of genes from supplementary tables. Genes are given as human symbols even where the study used another organism, and not in the table's order.

Genes (69): ABCB7, ANKRD33B, ARHGAP1, ATP6V1E1, BCL2, BPNT1, CAB39, CCNE2, CKAP4, CRKL, DENND2C, DNAJC3, DUSP1, E2F3, FOXO1, GSTO2, H2AC11, HOXA13, IRAG1, ITGB3, KDR, KNL1, KRAS, LHFPL3, MALL, MAST3, MDC1, MDM4, MFSD8, MOCS3, MTDH, NOTCH1, PABPC1, PEDS1, PEDS1-UBE2V1, PGAP4, PLA2G2D, PLCG1, PPL, PRKCZ, PRR13, PSD3, PTBP1, PTEN, RAB11B, RALY, RAP2C, RNF11, RPS6KB1, RRAGD, SEC61A1, SETD1B, SHOC2, SIRT1, SLC4A2, SNX10, SRSF11, STX16, SYT9, TCF7L2, TFRC, TMEM63A, TRIM56, UBE2V1, VGLL4, ZDHHC16, ZNF33A, ZNF644, ZNF85
Column: Table_2.docx-0-Gene_Symbol
Caption: cell population with target genes were retrieved by setting at least two gene-miRNA interactions (**Supplementary Tables 2**)  Click here for additional data file

Genes (163): ABCF1, ACAA2, AFF1, AGAP9, AGMO, ALG14, ANGPTL7, APOBEC3F, AQR, AR, ATF7IP, B4GALT5, BAK1, BAMBI, BCL2L11, BCL9L, BRI3BP, BUB1, CAPZB, CCN2, CD180, CEP20, CHORDC1, CPEB3, CREB1, DDI2, DENND2C, DNPEP, DPYSL5, ECE1, EID2B, EIF5A2, ERBB3, EVI5, EXOC5, EXTL3, FAM229B, FBXW2, FMN1, GCNT3, GID4, GINM1, GM2A, GOLGA3, GOT1, GPR137C, HNRNPU, HOXA13, HS3ST1, IFT54, IGF1, KCNJ10, KCTD16, KLF7, LAX1, LETM1, LPP, LRAT, LRIG2, LRRC3C, LYN, MAPK14, MARCHF6, MAZ, MCF2L2, MED13, MED19, MED7, MRO, MRPL17, MRPS16, MSL2, MTMR10, MYLIP, NKAP, NPLOC4, NPR1, NUDT3, NUP43, OSBPL10, PAQR5, PARD6B, PGAM4, PGAM5, PHF12, PHLPP2, PIK3C2B, PKNOX1, PLEKHA1, PLEKHB2, PLXDC2, POFUT4, PPARA, PPIC, PRICKLE1, PRR15, PRRG4, PRXL2C, PSMD11, PTEN, RAN, RAP2B, RBBP4, RBM43, RBMS2, REEP3, S1PR1, SACK1F, SCD5, SEC63, SESN3, SHISA9, SLC25A32, SLC39A14, SLC7A2, SMAD4, SMC1A, SMU1, SNRPD1, SNRPD3, SOD2, SPRYD4, SRD5A1, STXBP2, TFDP2, TIAL1, TJAP1, TMEM120B, TMEM239, TMEM33, TNFRSF10B, TPI1, TRAF3IP2, TRAM2, TRAPPC2B, TRUB2, TSPAN31, UBE2Z, UGGT1, UQCRFS1, VAC14, VMA21, WASL, XPOT, YES1, YME1L1, YTHDF1, YWHAB, ZCCHC2, ZDHHC24, ZEB1, ZEB2, ZNF264, ZNF277, ZNF281, ZNF317, ZNF607, ZNF621, ZNF695, ZNF770, ZNF772, ZNF805, ZSCAN29
Column: Table_4.docx-0-Gene_Symbol
Caption: with target genes were retrieved by setting at least two gene-miRNA interactions (Supplementary Tables 2–**4**)  Click here for additional data file

Genes (33): ACVR1B, ASTN2, BASP1, CDK6, CELF1, CNNM2, CS, CUL3, FAM217B, GFPT1, GTF2F1, IFNAR2, KIF5A, MEX3A, MIGA2, MLF2, NDRG1, NEGR1, NLGN2, NRF1, SMYD1, TMEM248, YWHAG, ZFAND3, ZFP69B, ZNF117, ZNF138, ZNF208, ZNF254, ZNF675, ZNF682, ZNF83, ZNF99
Column: Table_3.docx-0-Gene_Symbol
Caption: Click here for additional data file

Paper: PMC9596769
